Paper: PMC10288210
Gene lists read by software from the paper's tables and supplementary files (Rummagene). Names were converted to human gene symbols, whatever the organism studied; row order is not kept.

Column: Table_1.DOCX-0-Unnamed_0
Caption: and percentage of specific chromosomal and genetic changes for each subgroup are summarized in **Supplementary Table S1**  Click here for additional data file
Genes (52): KIT, EGFR, CDKN2A, KMT5B, PPM1D, NRAS, CDK4, PIK3CA, TSC1, IDH1, RB1, CDK6, CDKN2B, MYCN, BRAF, MAP2K1, NF1, YAP1, FGFR2, PIK3CB, CIC, MET, TP53, MYC, PIK3R1, IDH2, FGFR3, MYB, H3C2, BCOR, NTRK3, TERT, MYBL1, FUBP1, FBXW7, PTPN11, NTRK2, TOP3A, FGFR4, ACVR1, PTEN, SMARCB1, PEG3, TSC2, H3C3, ATRX, KRAS, SMARCA4, H3-3A, FGFR1, PDGFRA, NOTCH1
